Paper: PMC4586137
Source: Rummagene, which extracts columns of genes from supplementary tables. Genes are given as human symbols even where the study used another organism, and not in the table's order.

Column: pone.0138913.s005.xlsx-Sheet1-Secreted_Shed_Proteins; pone.0138913.s004.xlsx-Sheet1-Secreted_Shed_Proteins
Caption: List of liver-specific secreted proteins with verified expression profiles.Secreted or shed liver-specific proteins (S3 Table) with verified expression profiles in liver and blood are listed along with their full names.(XLSX)  Click here for additional data file
Genes (202): A1BG, AADAC, ACADSB, ACOT12, ACOX2, ADH4, ADH6, AFM, AFP, AGT, AGXT, AGXT2, AHSG, ALB, ALDH6A1, ALDH8A1, ALDOB, AMBP, AMDHD1, ANG, ANGPTL3, AOX1, APCS, APOA1, APOA2, APOA5, APOB, APOC1, APOC2, APOC3, APOC4, APOE, APOF, APOH, APOM, ASGR1, ASGR2, ASL, ATF5, AZGP1, BHMT, C2, C4A, C4BPA, C4BPB, C5, C6, C8A, C8B, C8G, C9, CA5A, CDHR5, CES1, CES2, CFH, CFHR1, CFHR2, CFHR4, CFHR5, COLEC11, CPB2, CPN1, CPS1, CRLF1, CRP, CTH, CYP2A13, CYP2A6, CYP2A7, CYP2B6, CYP2C18, CYP2C19, CYP2C9, CYP2D6, CYP2E1, CYP4A22, CYP4F11, CYP4F2, CYP7A1, DCAF11, DCXR, DIO1, DMGDH, DNASE1L3, DPYS, DUSP9, ECHDC2, EHHADH, F10, F11, F12, F13B, F2, F7, F9, FAH, FCN2, FETUB, FGA, FGB, FGG, FGL1, FMO3, FMO5, FTCD, GALK1, GAMT, GATM, GC, GCAT, GCHFR, GCKR, GLYAT, GPT, GSTM1, HABP2, HAMP, HAO2, HGD, HGFAC, HLF, HMGCS2, HP, HPD, HPN, HPR, HPX, HRG, HSD11B1, HSD17B6, IGFALS, INHBC, ISOC2, ITIH1, ITIH2, ITIH3, ITIH4, KHK, KLKB1, KNG1, LBP, LEAP2, LECT2, LIPC, LPA, LRG1, MAMDC4, MASP2, MAT1A, MBL2, MPST, MST1, MTTP, NR0B2, OIT3, ORM2, PIPOX, PKLR, PLA2G12B, PLG, PLGLB2, PON1, PON3, PROC, PRODH2, PROZ, PZP, RBP4, RDH16, RGN, RIDA, SAA4, SDS, SEC14L4, SERPINA1, SERPINA10, SERPINA11, SERPINA4, SERPINA5, SERPINA6, SERPINA7, SERPINC1, SERPIND1, SERPINF2, SLC25A47, SLC27A5, SPANXA1, SPP2, SULT2A1, TAT, TF, TFR2, TKFC, TMPRSS6, TMT1B, UGT2B10, UGT2B4, UPB1, UROC1, VTN, ZNHIT1

Column: pone.0138913.s005.xlsx-Sheet1-Candidate_Biomarkers
Genes (38): ADH6, ANG, APOA5, APOC3, APOC4, APOF, ASL, C4A, C8A, CFHR4, CYP2A6, CYP2A7, CYP2C18, CYP2E1, CYP4A22, F10, F9, FCN2, GCKR, GSTM1, HAMP, HP, HRG, HSD11B1, ITIH4, MBL2, NR0B2, PLGLB2, PON3, RDH16, SERPINC1, SLC25A47, SLC27A5, SPP2, TFR2, TMPRSS6, UPB1, VTN

Column: pone.0138913.s003.xlsx-Sheet1-Proteins_Identified_in_two_Databases; pone.0138913.s004.xlsx-Sheet1-Proteins_Identified_in_two_Databases
Caption: The number of times each protein is identified in all databases is presented in **S3 Table**  List of proteins identified in more than two databases used in this study.Liver-specific proteins were identified through several databases (S1 Table). Proteins identified in more than 2 databases are listed in this file.(XLSX)  Click here for additional data file
Genes (267): A1BG, AADAC, ABCC2, ABCG5, ACADSB, ACOT12, ACOX2, ACSM2A, ACSM5, ADH1A, ADH1C, ADH4, ADH6, AFM, AFP, AGT, AGTR1, AGXT, AGXT2, AHSG, AKR1C4, AKR1D1, ALB, ALDH6A1, ALDH8A1, ALDOB, AMBP, AMDHD1, ANG, ANGPTL3, AOX1, APCS, APOA1, APOA2, APOA5, APOB, APOC1, APOC2, APOC3, APOC4, APOE, APOF, APOH, APOM, AQP9, ARG1, ARSL, ASGR1, ASGR2, ASL, ATF5, AZGP1, BAAT, BHMT, C2, C4A, C4BPA, C4BPB, C5, C6, C8A, C8B, C8G, C9, CA5A, CDHR5, CES1, CES2, CFH, CFHR1, CFHR2, CFHR4, CFHR5, COLEC11, CPB2, CPN1, CPS1, CRLF1, CRP, CTH, CYP1A2, CYP27A1, CYP2A13, CYP2A6, CYP2A7, CYP2B6, CYP2C18, CYP2C19, CYP2C8, CYP2C9, CYP2D6, CYP2E1, CYP3A4, CYP3A7, CYP4A11, CYP4A22, CYP4F11, CYP4F12, CYP4F2, CYP7A1, DCAF11, DCXR, DIO1, DMGDH, DNASE1L3, DPYS, DUSP9, ECHDC2, EHHADH, F10, F11, F12, F13B, F2, F7, F9, FAH, FCN2, FETUB, FGA, FGB, FGG, FGL1, FMO3, FMO5, FTCD, G6PC1, GALK1, GAMT, GATM, GC, GCAT, GCHFR, GCKR, GLS2, GLYAT, GNMT, GOLT1A, GPT, GSTM1, GYS2, HAAO, HABP2, HAL, HAMP, HAO1, HAO2, HGD, HGFAC, HLF, HMGCS2, HNF4A, HP, HPD, HPN, HPR, HPS3, HPX, HRG, HSD11B1, HSD17B6, IBTK, IGFALS, INHBC, ISOC2, ITIH1, ITIH2, ITIH3, ITIH4, KHK, KLKB1, KNG1, LBP, LCAT, LEAP2, LECT2, LIPC, LPA, LRG1, MAMDC4, MASP2, MAT1A, MBL2, MGMT, MPST, MST1, MTTP, NNMT, NR0B2, NR1I2, OIT3, ORM1, ORM2, PAH, PCK2, PCSK6, PEMT, PIPOX, PKLR, PLA2G12B, PLG, PLGLB2, PON1, PON3, PROC, PRODH2, PROX1, PROZ, PXMP2, PZP, RBP4, RDH16, RGN, RIDA, SAA4, SARDH, SDS, SEC14L2, SEC14L4, SERPINA1, SERPINA10, SERPINA11, SERPINA4, SERPINA5, SERPINA6, SERPINA7, SERPINC1, SERPIND1, SERPINF2, SHFL, SLC10A1, SLC13A5, SLC17A2, SLC22A1, SLC22A10, SLC22A7, SLC22A9, SLC25A47, SLC27A5, SLC2A2, SLC38A3, SLC38A4, SLC66A2, SLCO1B1, SLCO1B3, SPANXA1, SPP2, SULT2A1, TAT, TDO2, TF, TFR2, TKFC, TLCD4, TM4SF4, TM6SF2, TMEM176A, TMEM176B, TMEM86B, TMPRSS6, TMT1B, UGT2B10, UGT2B4, UPB1, UROC1, VTN, ZNHIT1

Column: pone.0138913.s006.docx-0-Gene
Caption: in the levels of proteins they encode [68], prioritizing seven proteins as candidate biomarkers (**S6 Table**)  Liver-specific proteins encoded by target genes of HCC-specific circulating and liver deregulated miRNAs.(DOCX)  Click here for additional data file
Genes (9): ADH6, APOA5, APOC3, C8A, CYP2A6, HSD11B1, MBL2, SERPINC1, UPB1

Column: pone.0138913.s002.xlsx-Sheet1-Liver_Enriched_Proteins
Caption: (Table 1). A complete list of proteins identified by each database is presented in **S2 Table**  List of liver-specific proteins identified by seven renowned databases.Results of each database have been represented in separate columns. Proteins declared to be liver-specific in more than 2 databases were selected for further analysis.(XLSX)  Click here for additional data file
Genes (184): A1BG, ABCG5, ACOX2, ACSM2A, ADH1A, AFM, AGT, AHSG, AKR1C4, AKR1D1, ALB, ALDH2, ALDH8A1, ALDOB, AMBP, ANG, APCS, APOA1, APOA2, APOA5, APOC1, APOC2, APOC3, APOC4, APOE, APOF, APOH, APOM, ARSL, ASGR1, ASGR2, ASL, ATF5, BAAT, C2, C4A, C4BPA, C4BPB, C5, C6, C8A, C8B, C8G, C9, CDHR5, CES1, CFHR2, CFHR4, CMBL, COLEC11, CPB2, CPN1, CTH, CYP1A2, CYP27A1, CYP2A6, CYP2A7, CYP2B6, CYP2C18, CYP2C8, CYP2D6, CYP2E1, CYP4A11, CYP4A22, CYP4F11, CYP4F12, CYP4F2, DCXR, DPYS, F10, F12, F2, F7, F9, FAH, FCN2, FETUB, FGB, FGG, FMO5, G6PC1, GALK1, GAMT, GC, GCAT, GCHFR, GCKR, GLS2, GNMT, GPT, GSTM1, GYS2, HAAO, HABP2, HAMP, HAO1, HAO2, HGD, HGFAC, HMGCS2, HP, HPD, HPN, HPR, HPX, HRG, HSD11B1, HSD17B6, IGFALS, ISOC2, ITIH1, ITIH2, ITIH3, ITIH4, KHK, KLKB1, KNG1, LBP, LCAT, LEAP2, LECT2, LIPC, LPA, LRG1, MAMDC4, MASP2, MAT1A, MBL2, MGMT, MPST, MST1, NNMT, NR0B2, NR1I2, ORM1, ORM2, PAH, PCK2, PCSK6, PEMT, PIPOX, PKLR, PLG, PLGLB2, PON3, PROC, PRODH2, PROX1, PXMP2, PZP, RBP4, RDH16, RGN, SAA4, SDS, SERPINA1, SERPINA10, SERPINA11, SERPINA4, SERPINA6, SERPINC1, SERPIND1, SERPINF2, SLC10A1, SLC13A5, SLC22A1, SLC22A7, SLC25A47, SLC27A5, SLC38A3, SPP2, TAT, TF, TFR2, TKFC, TMEM176A, TMEM176B, TMPRSS6, TMT1B, UGT2B4, UPB1, UROC1, VTN, ZNHIT1

Column: pone.0138913.s002.xlsx-Sheet1-Unnamed_1
Genes (74): ABCA13, ACSM2A, ACSM5, ACY3, AKR7A3, ALDH6A1, ALDH8A1, AMDHD1, ANGPTL8, ARHGEF38, ASPNAT, ATP8B3, C1RL, CA5A, COLEC11, DCAF11, ECHDC2, FOXRED2, GCAT, GOLT1A, H4C12, HSD17B13, IBTK, ISOC2, KDM8, KRTCAP2, LEAP2, LIME1, LRMDA, MAMDC4, MINDY1, MOGAT2, MPST, MRPL2, MYORG, NDUFC2-KCTD14, PIPOX, PLA2G12B, PLGLB1, PRDM15, PRODH2, PXMP2, RMND5B, SACK1E, SEC14L4, SERPINA11, SHD, SHF, SHFL, SLC13A5, SLC17A2, SLC17A4, SLC25A47, SLC66A2, SPP2, STBD1, TKFC, TLCD4, TLCD4-RWDD3, TM4SF4, TM6SF2, TMEM176A, TMEM176B, TMEM86B, TMT1B, TSKU, TTPAL, UBE3D, UNC93A, URB1, UROC1, ZMAT5, ZNF778, ZNHIT1

Column: pone.0138913.s002.xlsx-Sheet1-Unnamed_2
Genes (190): ABCC2, ABCC6, ABCG5, ACOX2, ACSM2A, ADH1A, ADH1C, ADH6, AFM, AFP, AGXT, AHSG, AKR1C4, AKR1D1, ALB, ALDH1B1, ALDH4A1, ALDOB, AMBP, ANG, ANGPTL3, AOC3, APCS, APOA1, APOA2, APOB, APOC1, APOC2, APOC3, APOC4, APOF, APOH, APOM, AQP9, ARID1A, ARSL, ASGR1, ASGR2, ASL, ATF5, C2, C4A, C4BPA, C6, C8A, C8B, C8G, C9, CAPN5, CDHR5, CES1, CES2, CFHR1, CFHR4, CHD2, CPB2, CPN1, CRLF1, CRYAA, CYP1A2, CYP27A1, CYP2A13, CYP2A6, CYP2A7, CYP2B6, CYP2C19, CYP2C8, CYP2C9, CYP2D6, CYP2E1, CYP3A4, CYP4A11, CYP4A22, CYP4F11, CYP4F12, CYP4F2, DCXR, DIO1, DUSP9, F10, F12, F2, FAH, FCN2, FETUB, FMO3, FTCD, G6PC1, GABBR1, GALK1, GAMT, GBA1, GCKR, GLYAT, GNMT, GPC3, GPT, GSTM1, HAAO, HAMP, HAO1, HGD, HGFAC, HLF, HMGCS2, HP, HPD, HPN, HPR, HPX, HRG, HSD11B1, HSD17B6, IGF2, IGFALS, IGSF1, IL17RB, IL1RN, IQCE, ITIH1, ITIH2, ITIH3, ITIH4, KHK, KLK13, LBP, LCAT, LECT2, LGALS4, LPA, MASP2, MAT1A, MGMT, MST1, NHLH2, NNMT, NR0B2, NR1I2, NSFL1C, ORM1, PCK1, PEMT, PGC, PKLR, POLR2C, PON1, PON3, PROC, PXMP2, RBP4, RDH16, RELN, RET, RGN, RHBG, SAA4, SARDH, SDS, SDSL, SEC14L2, SERPINA4, SERPINA5, SERPINA7, SERPINC1, SERPIND1, SERPINF2, SLC10A1, SLC22A1, SLC22A7, SLC27A5, SLC2A2, SLC38A3, SLC6A12, SLCO1B1, SULT1A2, SULT2A1, TAT, TBX3, TCP10L, TF, TKFC, TMEM176B, TNNI2, TST, UGT2B15, UGT2B17, UPB1, VTN, WNT7A, ZG16

Column: pone.0138913.s002.xlsx-Sheet1-Unnamed_3
Genes (69): A1BG, ADH1A, AHSG, AKR1D1, APOA2, APOA5, APOC2, APOC4, APOF, APOH, C8A, C9, CA5A, CFHR1, CFHR2, CFHR3, CFHR4, CFHR5, CYP1A2, CYP2A13, CYP2A6, CYP2C8, CYP2E1, CYP7A1, F13B, F2, F7, F9, FGA, FGB, FGF21, FGG, GBP7, GDF2, HAO1, HP, HPR, HPSE, HPX, HRG, INHBC, ITIH1, ITIH2, ITIH4, MBL2, ORM1, ORM2, PLGLB2, PON1, PRAMEF10, RDH16, SAA4, SERPINA10, SERPINA11, SERPINA7, SERPINC1, SERPIND1, SLC10A1, SLC17A2, SLC22A1, SLC22A10, SLC22A9, SLC25A47, SLC38A4, SLCO1B1, SPP2, TAT, UGT2B10, UROC1

Column: pone.0138913.s002.xlsx-Sheet1-Unnamed_4
Genes (283): A1BG, A1CF, A2M, AADAC, ABAT, ABCA9, ABCC2, ABHD2, ACADSB, ADH1A, ADH1B, ADH1C, ADH4, ADH6, ADRA1A, AFM, AFP, AGT, AGTR1, AGXT, AGXT2, AHSG, AJUBA, AKR1C1, AKR1C2, AKR1C3, AKR1C4, AKR1D1, ALAS2, ALB, ALDH8A1, ALDOB, AMBP, ANG, ANGPTL3, AOX1, APCS, APOA1, APOA2, APOB, APOC1, APOC2, APOC3, APOC4, APOH, APOM, AQP9, AREG, ARG1, ARMH4, ASGR1, ASGR2, AZGP1, BAAT, BCO2, BHMT, BHMT2, C3, C4A, C4B, C4BPA, C4BPB, C5, C6, C8A, C8B, C8G, C9, CD7, CES1, CFB, CFH, CFHR1, CFHR2, CHST3, CLRN3, COL4A4, COLEC10, COX5B, CPB2, CPN1, CPS1, CRLF1, CRP, CRYZ, CTH, CXCL2, CXCL6, CYB5A, CYP2A6, CYP2A7, CYP2B6, CYP2C18, CYP2C8, CYP2C9, CYP2D6, CYP2E1, CYP2J2, CYP3A4, CYP3A43, CYP3A5, CYP3A7, CYP4F2, CYP7A1, DCDC2, DHRS2, DIO1, DMGDH, DNASE1L3, DPYS, DUSP9, EHHADH, EPB42, F11, F12, F13B, F2, F9, FABP1, FETUB, FGA, FGB, FGG, FGL1, FMO3, FMO5, FOSL1, FRAT2, FZD2, G6PC1, GAGE1, GAGE4, GAGE7, GAGE8, GAMT, GATM, GC, GFI1B, GLYAT, GNMT, GPR183, GSTA1, GSTA2, GYS2, HABP2, HAL, HAO1, HAO2, HBM, HBZ, HEMGN, HGD, HJV, HMGCS2, HNF4A, HP, HPD, HPN, HPR, HPS3, HPX, HRG, HSD17B6, IL18R1, IL1B, IL1RAPL2, INHBC, ITIH1, ITIH2, ITIH3, ITIH4, KCNT2, KCTD9, KHK, KLKB1, KNG1, KRT10, LBP, LEAP2, LECT2, LIPC, LRG1, MASP2, MAT1A, MST1, MT1G, MT1H, MTM1, MTTP, MYBPC1, NAT2, NBR1, NEDD4, NEK1, NNMT, NR0B2, NR1H4, NR1I2, NR1I3, NR5A1, NR5A2, OAF, OIT3, ORM1, ORM2, PAH, PBLD, PCSK6, PIPOX, PKLR, PLG, PLGLB2, PNLIPRP1, POLR3G, PON1, PON3, PPARGC1A, PROC, PROZ, PZP, RAB26, RBP4, RDH16, RFXAP, RHAG, RIDA, RMI1, RNASE4, SAA1, SAA2, SAA4, SDS, SEC16B, SELENOP, SERPINA1, SERPINA10, SERPINA2, SERPINA3, SERPINA4, SERPINA5, SERPINA6, SERPINA7, SERPINC1, SERPIND1, SERPINF2, SLC10A1, SLC13A5, SLC18B1, SLC22A1, SLC22A3, SLC22A7, SLC25A18, SLC25A47, SLC27A5, SLC2A2, SLC38A4, SLC4A1, SLCO1B1, SLCO1B3, SPANXA1, SPANXA2, SPP2, SPTA1, SULT2A1, TAT, TDO2, TENT4B, TF, TFR2, TM4SF4, TMPRSS6, TRIM10, UGT2B10, UGT2B4, UPB1, UROC1, VIL1, VIRMA, VTN, XIRP2, ZNF426, ZNF517, ZXDB

Column: pone.0138913.s002.xlsx-Sheet1-Unnamed_5
Genes (70): ABCG5, ACOT12, ADH1A, ADH4, AGXT, AHSG, AKR1C4, AKR1D1, ALB, ALDOB, AMBP, APCS, APOA5, APOB, APOC4, APOF, APOH, ASGR2, BAAT, C8A, C8B, C9, CFHR1, CFHR2, CPB2, CYP2A6, CYP2C8, CYP2D6, CYP2E1, CYP7A1, F13B, F2, F7, F9, FGA, FGB, FGG, FGL1, GC, GYS2, HAO1, HP, HPR, HPX, HRG, ITIH1, ITIH2, LECT2, MBL2, ORM1, ORM2, PAH, PLGLB2, PON1, SAA4, SERPINA1, SERPINA10, SERPINA7, SERPINC1, SERPIND1, SLC17A2, SLC22A10, SLC22A9, SLC25A47, SLCO1B1, SPANXA1, SPP2, TAT, UGT2B4, UROC1

Column: pone.0138913.s002.xlsx-Sheet1-Unnamed_6
Genes (457): A1BG, A1CF, AADAC, AADAT, ABCB11, ABCB4, ABCD3, ABCG5, ABCG8, ACAA1, ACAA2, ACAD11, ACADSB, ACAT1, ACAT2, ACMSD, ACOT12, ACOX1, ACOX2, ACSL1, ACSM2A, ACSM5, ACY1, ADGRG6, ADH1A, ADH1B, ADH1C, ADH4, ADH6, ADI1, ADK, AFF4, AFM, AGPAT3, AGTR1, AGXT, AGXT2, AHCY, AHSG, AIG1, AKR1A1, AKR1C4, AKR1D1, ALAS1, ALB, ALDH6A1, ALDH7A1, ALDH8A1, ALDOB, AMBP, AMDHD1, ANG, ANGPTL3, ANXA10, AOX1, APCS, APOA1, APOA2, APOA5, APOB, APOC2, APOC3, APOC4, APOE, APOF, APOH, APOM, AQP9, ARG1, ARSL, AS3MT, ASGR1, ASGR2, ASPDH, ASS1, ATF5, ATF7IP2, AZGP1, BAAT, BCHE, BCO2, BHMT, BKGD, BPHL, C11orf71, C1S, C2, C2orf72, C4BPA, C4BPB, C5, C6, C8A, C8B, C8G, C8orf82, C9, CAT, CCL16, CD302, CD5L, CDC37L1, CDHR5, CDO1, CERS2, CES1, CES2, CETP, CFH, CFHR4, CFHR5, CFI, CFP, CIAO2A, CIDEB, CLDN1, CLEC1B, CLEC4M, CLTRN, COL18A1, COLEC11, CP, CPB2, CPN1, CPN2, CPS1, CREB3L3, CRP, CRYL1, CTH, CTSO, CYB5A, CYP1A2, CYP26A1, CYP27A1, CYP2A6, CYP2A7, CYP2C18, CYP2C19, CYP2C8, CYP2C9, CYP2D6, CYP2E1, CYP39A1, CYP3A7, CYP4A11, CYP4A22, CYP4F11, CYP4F12, CYP4F2, CYP4F3, CYP4V2, CYP8B1, DBH, DCAF11, DCXR, DDT, DECR1, DEFB123, DEPDC7, DHODH, DHRS1, DHTKD1, DIO1, DMGDH, DNAJC25, DNASE1L3, DPYS, DUSP10, DYNLL2, ECHDC2, ECHS1, EGFR, EHHADH, EPHX1, ERRFI1, ETFB, ETFDH, EVA1A, F10, F11, F12, F13B, F2, F5, F7, F9, FAH, FAM167B, FBP1, FCN2, FCN3, FETUB, FGA, FGB, FGFR4, FGG, FGL1, FMO3, FMO4, FMO5, FTCD, FUOM, G6PC1, GALK1, GATM, GC, GCAT, GCDH, GCGR, GCH1, GCHFR, GCKR, GCLC, GCLM, GGCX, GGH, GHR, GLS2, GLT1D1, GLYAT, GLYATL1, GNE, GNMT, GNPNAT1, GOLT1A, GRHPR, GRPEL1, GSTM1, GSTM2, GSTO1, GSTZ1, GUSB, GYS2, HAAO, HABP2, HAGH, HAL, HAMP, HAO1, HDAC6, HGD, HGFAC, HHEX, HIBCH, HLF, HMGCL, HMGCS2, HNF4A, HOGA1, HP, HPD, HPN, HPS3, HPX, HRG, HSD11B1, HSD17B10, HSD17B4, HSD3B7, HSPE1, IBTK, ID2, IGFALS, IGFBP1, IL1RAP, IL6R, INHBE, INSIG1, ISOC2, ITIH1, ITIH2, ITIH3, ITIH4, IVD, KHK, KLB, KLKB1, KMO, KNG1, LARP4, LBP, LCAT, LECT2, LEFTY2, LEPR, LIPC, LIPG, LMTK3, LONP2, LPA, LPIN2, LRG1, MAMDC4, MASP1, MASP2, MAT1A, MBL2, MCL1, MGMT, MMUT, MPC2, MROH2B, MTARC2, MTHFD1, MTHFS, MTTP, MUTYH, MYO1B, N4BP2L1, NADK2, NAT8, NEK6, NIPSNAP1, NIT2, NUDT7, OIT3, ORM1, OTC, PAH, PANK1, PCBD1, PCCB, PCK2, PEBP1, PECR, PEMT, PGLYRP2, PGRMC1, PHLDA1, PHYH, PIPOX, PKLR, PLA2G12B, PLG, PLGLB2, PLPP6, PNPLA3, PNPO, PON1, PON3, PPID, PPP2R1B, PRAP1, PRDX4, PROC, PRODH2, PROS1, PROX1, PROZ, PTGR1, PXMP2, PZP, RBP4, RBP5, RCAN1, RCL1, RDH16, RGN, RIDA, RTP3, SAA4, SARDH, SC5D, SCP2, SCUBE3, SDS, SEC14L2, SEC14L4, SEC16B, SELENOO, SEPHS2, SERPINA1, SERPINA10, SERPINA11, SERPINA4, SERPINA6, SERPINA7, SERPINC1, SERPIND1, SERPINF2, SERPING1, SHFL, SHMT1, SHMT2, SIGMAR1, SLC10A1, SLC13A5, SLC17A2, SLC17A3, SLC17A9, SLC22A1, SLC22A7, SLC22A9, SLC25A13, SLC25A15, SLC25A47, SLC27A2, SLC27A5, SLC2A2, SLC30A1, SLC35D1, SLC38A3, SLC38A4, SLC39A14, SLC41A2, SLC43A1, SLC51A, SLC66A2, SLC9B2, SLCO1B1, SLCO1B3, SLCO2B1, SMIM14, SNTB1, SOD1, SORD, SPP2, SPRYD4, SRD5A1, ST6GAL1, STEAP3, SULT2A1, TAT, TDO2, TFR2, TGDS, THPO, TLCD4, TM4SF4, TM4SF5, TM6SF2, TM7SF3, TMEM176A, TMEM176B, TMEM45A, TMEM86B, TMPRSS6, TMT1B, TNFSF14, TP53INP1, TRPM8, TTC36, TTC39C, TTR, TUBB1, UGT2B28, UGT2B4, UGT3A1, UPB1, UROC1, VKORC1, VNN1, VTN, ZGPAT, ZNF281, ZNHIT1

Column: pone.0138913.s007.docx-0-Gene
Caption: decreased expression in the HCC secretome analysis as compared to normal [37] (Table 2) (**S7 Table**)  List of liver-specific proteins which have not been previously studied/ characterized as circulating biomarker for HCC.(DOCX)  Click here for additional data file
Genes (14): ADH6, APOA5, APOC3, ASL, C8A, CYP2A6, F10, GSTM1, HSD11B1, MBL2, RDH16, SERPINC1, TFR2, UPB1
